Source: Rummagene, which extracts columns of genes from supplementary tables. Genes are given as human symbols even where the study used another organism, and not in the table's order.

Genes (9): CHTOP, COPS5, IBTK, KCNMA1, LRRC59, MAP3K20, NEUROD2, RDX, RETSAT
Column: main.nxml--Gene_symbol
Caption: Photomorphogenic Homolog Subunit 5 (COPS5) gene, which is also known as CSN5 or JAB1 (**Table 1**)  List of positive clones obtained from the yeast two hybrid screen using GAL4-OXGR1306−337 as a baitNEUROD2ZAKRDXCSN5RETSATCHTOPIBTKLRRC59KCNMA1

Paper: PMC5082686
